Source: Rummagene, which extracts columns of genes from supplementary tables. Genes are given as human symbols even where the study used another organism, and not in the table's order.

Genes (14): ACTB, ACTN4, ASS1, DDB2, EFHD2, FUBP1, HSPA9, IQGAP1, MYH9, RNH1, SUB1, TUFM, UHRF1, YBX1
Column: pone.0028797.pdf-0-Official

Paper: PMC3237552
